Paper: PMC10113956
Source: Rummagene, which extracts columns of genes from supplementary tables. Genes are given as human symbols even where the study used another organism, and not in the table's order.

Column: ERR-0184-2022.nxml--Unnamed_4
Caption: airway remodelling by promoting proliferation, inhibiting apoptosis and increasing ECM secretion in ASMCs [67]. **Table 3**  Differentially expressed microRNAs (miRNAs) in asthma patients and their targets and functions in asthmatic airway smooth muscle cells (ASMCs)CD38SHP-1PDK1Plk1ATG5NFATc1EGFRBrg1JAK2RAC1STAT3
Genes (11): FLT1 JAK2 PARP1 PIK3CA PTEN STAT3 TAB2 TNFSF14 TRIM8 TRPM7 YAP1

Column: ERR-0184-2022.nxml--Unnamed_5
Genes (9): AQP5 ATG7 CCL2 CD38 FGF1 FHL1 JARID2 MMP16 TRPC1

Column: ERR-0184-2022.nxml--Unnamed_6
Genes (8): ATG5 CD38 EGFR JAK2 PDK1 PTPN6 RAC1 STAT3
